Paper: PMC6824333 (part 2 of 2)
Source: Rummagene, which extracts columns of genes from supplementary tables. Genes are given as human symbols even where the study used another organism, and not in the table's order.

Column: peerj-07-7975-s009.txt--ADPRH
Caption: List of the 258 clusters produced in the study and the set of grouped genes in each cluster. Each line represents a different cluster of genes  Click here for additional data file
Genes (5): TRIM59, FAT3, CHRNA1, PROC, SFPQ

Column: peerj-07-7975-s009.txt--ADRA2B
Caption: List of the 258 clusters produced in the study and the set of grouped genes in each cluster. Each line represents a different cluster of genes  Click here for additional data file
Genes (5): FOXL2, CNIH2, PXMP2, SNAPC1, TTK

Column: peerj-07-7975-s009.txt--ADRB3
Caption: List of the 258 clusters produced in the study and the set of grouped genes in each cluster. Each line represents a different cluster of genes  Click here for additional data file
Genes (5): CNKSR2, UBE2T, SERPINA3, SNRNP200, FRRS1

Column: peerj-07-7975-s009.txt--AFF3
Caption: List of the 258 clusters produced in the study and the set of grouped genes in each cluster. Each line represents a different cluster of genes  Click here for additional data file
Genes (5): CNTNAP5, SOX7, GABRB1, SULT1B1, CCDC34

Column: peerj-07-7975-s009.txt--AGAP1
Caption: List of the 258 clusters produced in the study and the set of grouped genes in each cluster. Each line represents a different cluster of genes  Click here for additional data file
Genes (5): CCNE2, GABRR1, COL4A6, STK17B, ADHFE1

Column: peerj-07-7975-s009.txt--AGFG2
Caption: List of the 258 clusters produced in the study and the set of grouped genes in each cluster. Each line represents a different cluster of genes  Click here for additional data file
Genes (5): GRIA2, COLGALT2, PEMT, SUPV3L1, CDC20

Column: peerj-07-7975-s009.txt--AGL
Caption: List of the 258 clusters produced in the study and the set of grouped genes in each cluster. Each line represents a different cluster of genes  Click here for additional data file
Genes (5): CTLA4, EHHADH, FEN1, TAF4B, PLAAT1

Column: peerj-07-7975-s009.txt--AGO1
Caption: List of the 258 clusters produced in the study and the set of grouped genes in each cluster. Each line represents a different cluster of genes  Click here for additional data file
Genes (5): HTR2C, TFIP11, CTNNA2, KHK, FOXM1

Column: peerj-07-7975-s009.txt--AGPAT1
Caption: List of the 258 clusters produced in the study and the set of grouped genes in each cluster. Each line represents a different cluster of genes  Click here for additional data file
Genes (5): TOR1AIP1, ITIH1, CTNND2, GINS1, IGDCC4

Column: peerj-07-7975-s009.txt--AGPAT2
Caption: List of the 258 clusters produced in the study and the set of grouped genes in each cluster. Each line represents a different cluster of genes  Click here for additional data file
Genes (5): BHMT, KCNG3, TOX4, CUZD1, GTSE1

Column: peerj-07-7975-s009.txt--AGPAT3
Caption: List of the 258 clusters produced in the study and the set of grouped genes in each cluster. Each line represents a different cluster of genes  Click here for additional data file
Genes (5): CXCL14, KIF11, HMGCS2, KRT12, WAPL

Column: peerj-07-7975-s009.txt--AGRN
Caption: List of the 258 clusters produced in the study and the set of grouped genes in each cluster. Each line represents a different cluster of genes  Click here for additional data file
Genes (5): WDR47, MAP1B, SLC10A1, KIF18A, CYTL1

Column: peerj-07-7975-s009.txt--AHCYL2
Caption: List of the 258 clusters produced in the study and the set of grouped genes in each cluster. Each line represents a different cluster of genes  Click here for additional data file
Genes (5): FADS2, DAB1, PCNA, MARCHF1, YPEL5

Column: peerj-07-7975-s009.txt--AHDC1
Caption: List of the 258 clusters produced in the study and the set of grouped genes in each cluster. Each line represents a different cluster of genes  Click here for additional data file
Genes (5): APOA2, TYMS, MYEF2, DCAF4L1, ZNF23

Column: peerj-07-7975-s009.txt--AIF1
Caption: List of the 258 clusters produced in the study and the set of grouped genes in each cluster. Each line represents a different cluster of genes  Click here for additional data file
Genes (5): NECAB1, ZNF654, DOK5, CFI, MCM5

Column: peerj-07-7975-s009.txt--AIFM3
Caption: List of the 258 clusters produced in the study and the set of grouped genes in each cluster. Each line represents a different cluster of genes  Click here for additional data file
Genes (5): ZRANB2, DPYSL3, MKI67, LCAT, NIPSNAP3B

Column: peerj-07-7975-s009.txt--AK1
Caption: List of the 258 clusters produced in the study and the set of grouped genes in each cluster. Each line represents a different cluster of genes  Click here for additional data file
Genes (5): LPA, NSUN7, DRD3, PLK4, DUSP14

Column: peerj-07-7975-s009.txt--AKAP3
Caption: List of the 258 clusters produced in the study and the set of grouped genes in each cluster. Each line represents a different cluster of genes  Click here for additional data file
Genes (5): OLIG1, DUSP12, SDF2, PIGR, TCF19

Column: peerj-07-7975-s009.txt--AKAP7
Caption: List of the 258 clusters produced in the study and the set of grouped genes in each cluster. Each line represents a different cluster of genes  Click here for additional data file
Genes (5): TERF2IP, PDE1A, HMMR, ESR2, PLG

Column: peerj-07-7975-s009.txt--AKT2
Caption: List of the 258 clusters produced in the study and the set of grouped genes in each cluster. Each line represents a different cluster of genes  Click here for additional data file
Genes (5): PGR, ARL1, MND1, SERPINA6, EYA1

Column: peerj-07-7975-s009.txt--ALAD
Caption: List of the 258 clusters produced in the study and the set of grouped genes in each cluster. Each line represents a different cluster of genes  Click here for additional data file
Genes (5): EYA2, RAD51AP1, SERPINC1, POU2F3, ATF4

Column: peerj-07-7975-s009.txt--ALDH16A1
Caption: List of the 258 clusters produced in the study and the set of grouped genes in each cluster. Each line represents a different cluster of genes  Click here for additional data file
Genes (5): BCL10, SERPINF1, PRKAR2B, F2RL2, BUB1B

Column: peerj-07-7975-s009.txt--ALDH3B1
Caption: List of the 258 clusters produced in the study and the set of grouped genes in each cluster. Each line represents a different cluster of genes  Click here for additional data file
Genes (5): AZGP1, ABITRAM, BOLA2, CENPF, PTH

Column: peerj-07-7975-s009.txt--ALDOC
Caption: List of the 258 clusters produced in the study and the set of grouped genes in each cluster. Each line represents a different cluster of genes  Click here for additional data file
Genes (5): BRD7, FBN2, PTPN22, CENPK, ALDOB

Column: peerj-07-7975-s009.txt--ALG1
Caption: List of the 258 clusters produced in the study and the set of grouped genes in each cluster. Each line represents a different cluster of genes  Click here for additional data file
Genes (5): PTPRR, KIF15, FOLH1, CALU, EBP

Column: peerj-07-7975-s009.txt--ALG12
Caption: List of the 258 clusters produced in the study and the set of grouped genes in each cluster. Each line represents a different cluster of genes  Click here for additional data file
Genes (5): RBM20, VKORC1, SPC24, FRRS1L, CBR3

Column: peerj-07-7975-s009.txt--ALK
Caption: List of the 258 clusters produced in the study and the set of grouped genes in each cluster. Each line represents a different cluster of genes  Click here for additional data file
Genes (5): ROBO2, C4orf46, CYP2E1, CDC5L, GABRA4

Column: peerj-07-7975-s009.txt--ALPI
Caption: List of the 258 clusters produced in the study and the set of grouped genes in each cluster. Each line represents a different cluster of genes  Click here for additional data file
Genes (5): ARHGAP11A, F2, GABRB3, CDV3, RORB

Column: peerj-07-7975-s013.xlsx-Supplementary_Table_1-Gene_ranked; peerj-07-7975-s013.xlsx-Supplementary_Table_1_Detailed-Gene_ranked
Caption: ranking of the genes. We refer to this final ranked list as T1000 (see **Table S1**)  Ranked list of T1000 genes with details of up-regulation and down-regulation  Click here for additional data file
Genes (995): MSMO1, SUPT4H1, MACIR, SH3BP1, SLC6A15, NUB1, PDLIM4, DDX17, SLC17A3, PDS5B, CPS1, ZFPM2, COXFA4L3, EXOSC3, DDIT3, IER5, WDFY2, DHX29, MKNK1, PRIM1, HAVCR1, BLVRB, ALDH2, HSD17B2, DBI, CCDC71, INHBA, MAT2B, CPT2, MMP13, PCSK9, LTB4R2, KL, MYL7, CTHRC1, FBXO30, GLRX, RERG, MBOAT1, PI16, LGMN, SKA3, IFITM2, AJUBA, CNST, TRIM37, PSG7, PPP1R1C, USF1, EFNA1, EIF4A3, GRIP2, TAGLN, CYP4F8, PLA1A, NPAS2, SERPIND1, IQCC, C1S, SULT1B1, NQO1, ETS1, SERPINE1, HAL, PSMB9, PRKDC, TPSD1, APLP1, TMED9, GLI1, PRKD1, TTPA, COL6A2, SAMSN1, C3, TYK2, HMGCS2, CYP2C18, TCHH, CLPTM1L, CPT1A, PCK1, NETO2, CHI3L1, AP1S2, YIPF4, HBP1, ORMDL2, XDH, FOXO4, AKIRIN2, ASPDH, CROT, GPD1, LMO7, PDIA4, PPIB, DMRT1, ATP5MF, ARFGEF1, SOST, EHHADH, BEX4, TAT, FABP1, HNRNPA2B1, GDF15, ARMCX3, PHF20, ZNF862, NOCT, ANXA11, ALG5, CHAC1, SLC1A5, CYBRD1, IL1RN, PPP3R1, AMPD3, MACROD1, LRPAP1, CXCL9, PEMT, BRIX1, HSP90B1, MT2A, CAMK4, KNSTRN, ZBTB1, FAHD1, MAT1A, PHYH, FGF21, HSD3B7, CHIA, NID2, CSGALNACT2, KCNJ3, GPR15LG, LIMA1, UBE2C, INTS7, F9, NCKAP1, ODF2L, CDO1, RSKR, TUT1, LGALS2, MEST, TSLP, UAP1L1, TMEM59L, PCF11, HSD17B12, COXFA4, BCL2A1, DMGDH, ITIH2, RORB, IL1B, VLDLR, GSTP1, CASP9, HID1, ZNF445, TM4SF4, CCR1, ACP1, TIGD5, MAP1B, CLDN7, DPY30, PLCE1, ALDOB, MAMDC2, NUPR1, SDR42E1, PIWIL2, FCGR2B, PLG, TXNDC9, PNN, RAVER2, XRCC1, GRB14, IL23A, AKR1E2, COX6C, CFL1, C8orf82, HK1, SRPX2, WNT5B, LGALSL, LBH, EREG, RBP1, CENPW, GAL, OTX2, GAS2L3, VDAC1, C19orf53, H2BC11, CORO1C, ID4, ACSM3, STK17B, TEF, MCRIP2, SLC25A20, IL36B, EPHX1, TAFA4, TMED6, DNTTIP1, CA5A, SGK1, GJA1, ADM, COL3A1, CCNB2, EBP, PLA2G4A, PLA2R1, SLFN12, HYOU1, SLC13A1, SRGN, C4orf33, RBM20, CLDN5, DRAM2, PSG1, SLC46A3, STAC3, EMC3, CKAP2, TK1, OAT, BEX3, PEAR1, LAPTM4B, PCP2, TNFRSF1B, GNG12, KLHL24, NT5E, MBNL3, RGS2, NXPE4, FGFBP3, TPM1, CXCL14, SLC25A13, HELB, PSG3, CYP8B1, KHK, AMACR, IFIT3, IER3, HNRNPH1, CELF3, CCL13, PF4V1, LPIN1, F3, VGLL3, MYCBPAP, PTPN13, DHFR, CRIPT, PRKCSH, PPP4R2, ADGRF4, HADHB, RGS3, S100A11, EVI2A, NUDT2, ARHGEF19, HMOX1, WWC2, NEU2, PXDN, PSIP1, LMCD1, TYMS, HSF4, SNPH, AOC3, CLPX, AJAP1, ARMCX1, MAP3K8, TSHZ3, CYP2D6, BAAT, KIF18B, SLC19A2, FOS, BPHL, IL17RE, AGXT, EEF1D, ODAD4, ADAMTS5, PKHD1L1, UPB1, WDR19, HDAC11, CXCL11, RNF125, INSIG1, ARG2, IL34, RBP4, RRAGD, SLC24A3, RBBP8NL, MYL12A, ZFAND2A, ZDHHC2, MSLN, PDE1B, IFRD1, GALM, BEX2, LRAT, CH25H, CYP2J2, CYP4A11, ATP6V1C1, DCTN4, ITGB1, SLCO1B1, NIPSNAP3B, RIPK3, MZT2B, SLC52A3, TTC9, MITD1, OR51E2, ZNF506, SMAD4, C6, FAM76B, TNN, CAP1, ATG16L1, ATP6V1E1, PTGS2, ADAMTSL4, MREG, PLA2G2F, LRRC71, RAB1A, INPP5F, ANKRD1, CACUL1, GPX8, MKRN1, HSPA5, NTPCR, IGFBP7, TFPI2, CA8, SULT1C2, RAB40A, BSG, BHMT, PARL, ACSM1, RBM39, TFB1M, BTBD17, GPR88, NOX4, KCNE2, OSGIN2, CCDC167, AZGP1, UTP18, LGALS9, TFG, RARRES1, CYP3A43, HAUS5, SNX24, SORT1, CENPU, MYOG, MVP, CD69, GTF3A, PEX11A, PLVAP, SKP1, RTN3, CFAP418, ELOVL6, PARP9, HTR1B, CALB1, MCM3, TNNI2, CXCL6, MED14, CCZ1, MEA1, ARNT2, SATB1, CCN2, SELENBP1, HOXB3, STMN1, IFI16, GADD45B, CHKA, PLTP, SLC38A3, MT1M, CARHSP1, CPE, GCK, ACADL, JUP, RASGRP4, TSPYL2, EMD, MAGEA8, FILIP1L, BRSK1, CFD, PIK3CD, MAPK8IP2, AADAC, CD44, MT1E, IL33, DYNC1LI1, TTLL7, HAO2, WFDC2, MPPED2, S100A4, TRIM29, NR4A2, SACK1D, CCDC9, EIF3G, PFDN2, IQGAP3, RASGRP3, ATP6V1F, CDC20, SLC22A15, HDDC3, DZIP1L, GHR, GLS, ZNF738, MYBL1, AKR7A3, LMNB1, SLC10A2, VARS1, RNASE4, ROBO1, GRSF1, GPX4, CRYBB3, MLIP, TNC, MEX3C, TRADD, IL5, EIF3C, SLC27A5, EXO1, FAM168A, ST6GAL1, CAVIN3, SRSF6, DUSP5, MT1F, PPP1R3A, BDH1, EGR3, MRPL52, GLTP, TMEM70, S100A3, NOC2L, SULT1A1, SLC23A1, HGD, FADS2, MGAT5B, CFH, P2RY14, CLTC, PRKAA2, DBN1, RECK, EPCAM, ANP32D, SMIM8, STOML2, CBX1, CLDN3, PLAAT3, DNM3, SLC7A11, DYNC1I2, CDV3, ASS1, LPA, DHRS3, DNAJC3, BLZF1, SERPINB6, KRT8, SERPING1, RPL18, SLC25A1, GAMT, FIBIN, SQLE, IGF1, MARCKS, MTHFD2, RCL1, RDH5, ATF3, MXI1, OSER1, PSMD8, APOL1, CISH, RARA, GSTM2, ID1, C5, GUCA1A, MYOD1, DRD4, CNP, SLC34A2, IGFALS, PCBD1, TMBIM4, UROC1, NKTR, RASSF3, PARP6, MTPN, GNB4, SKA1, VNN1, F10, DCBLD2, MAN1B1, NAA25, SLC17A2, TAF3, SLC2A2, ATL3, CYP4F3, GALNT7, RARB, TMCC1, CLK1, LTAP1, IGF2R, PIGR, SDR16C5, FHL2, GLYCTK, FOXO3, SFMBT2, C1QTNF4, EPSTI1, MAP3K12, CDH13, MAB21L3, NFIB, TDO2, SLC16A10, TMEM140, DNAJB9, OTUD1, PTPRC, FABP7, MCM5, INSIG2, BCL11A, ACOT4, CXCL10, RAB2A, COA8, ANGPTL3, PDK4, CLDN4, IFITM3, CPA2, GOLGA8A, CYP3A7-CYP3A51P, IFIT2, RND1, PIKFYVE, CYP4F2, NPFF, SLC28A2, AMIGO2, SHISA7, LPAR6, ITGAX, ZRANB2, LAS1L, DLD, PTGR1, AKAP12, CSRP2, ANKLE2, SLC18A2, STAB1, HTR2C, KANSL1, KDM6A, COL4A1, DUSP15, ZFC3H1, VEPH1, N4BP2L1, CYP27A1, IL20RB, VIL1, HHEX, PYHIN1, ADAM10, HK2, LRRN4CL, STYXL1, ZNF519, MANF, ARHGAP22, HSPB1, ADH1A, FBP1, CD83, GSTK1, ETFA, DNASE2B, IL13RA2, SMLR1, MTX1, SIRPB1, STEAP4, GABRR2, MYORG, RTP4, INHBE, SGCB, CNTN4, PRLR, PNPLA1, PCNA, HNRNPA1, PECR, CNN1, TLK2, E2F7, ELOF1, CYP3A4, C8orf88, CDKN2C, CDK17, ZNF385A, IRF7, WIPI1, ZNF23, MAB21L2, KDM5B, GABARAP, COPZ1, SYT1, PIK3CA, HES5, SMARCB1, BECN1, EDNRA, PSMB10, BPIFB6, PLXNB2, CDHR5, KLHDC7A, ZNF653, JMJD1C, CXCL16, SPC24, KLKB1, CRELD2, MMP10, C5AR1, ABLIM3, GLIPR1, ST3GAL6, ZDHHC4, COMMD10, FBN1, LIPC, COX7A2L, MPC2, RSAD2, FABP4, CYP2F1, OXTR, RNF122, FGA, IL6, ENPP4, MRPS27, XPNPEP2, A1BG, CCL2, FCGR2A, GULP1, STX11, SSC4D, OTC, PKLR, NSF, PDE8B, NRARP, DCLK1, ARHGAP39, C18orf54, SLC1A2, POR, DHTKD1, SEC14L2, SLC2A6, GFPT2, BBS2, SNAPC2, DTX3L, DNAJB1, EDN1, EZR, AKR1B10, TSPAN15, GJB1, FMNL1, CCDC34, CITED2, PWWP2B, LIF, KIAA0513, HSPD1, ZC2HC1B, F5, GSTA1, PINLYP, ESAM, OMD, ORMDL3, MAP2, ENPP2, TRMT44, CLEC12A, ISG15, RARRES2, RELN, CRISP2, SGO1, DSG2, DCAF4L2, SLC60A1, CDKAL1, EDNRB, WNT11, APOA4, NAPSA, CFHR2, PMM1, SAT1, KIFC2, YIPF5, FST, CIB2, CP, HERC6, IGSF11, ATXN10, MEDAG, IL33R, TNFAIP6, LTK, FOXO1, SHC4, CYP1A2, FCGRT, CPB2, SMC4, ISG20, FAH, LSM2, HLA-DRA, SERPINA6, FLNA, SOCS1, CNRIP1, ANXA1, MMP16, DEDD2, PON3, RNH1, OCLN, AFDN, STC2, FMO1, MMRN1, PPP1R15A, GPHA2, NUP43, PSG5, MAFG, MFAP5, RPRM, MIX23, RBM15, COQ8A, TSKU, HAO1, SH3BGR, FTCD, ESCO2, IFNGR1, ING1, GOT1, CTTN, GSTZ1, AURKA, PDPK1, RAB8B, C1orf210, RBL1, COL9A3, LCP1, TMEM119, ADHFE1, NDUFA3, IRGM, SERTAD1, BMAL1, ALDOC, KBTBD2, FMO3, CPNE2, GABARAPL1, SLC2A3, DCUN1D4, POLG2, EZH2, LAMP2, RAPGEF4, LNX2, FAP, SCFD2, ITIH4, UNC5CL, MRPS5, LINGO1, IFI44L, RAB12, IGF2BP3, DCXR, NCAPH, UBN2, CLK3, VDAC3, GEM, CFHR3, THADA, MALSU1, SH3GL2, GGCT, AVP, HSD17B3, LMTK1, UBE2H, GTPBP10, GK, AGRN, MYH9, ALDH5A1, TAP1, AK4, GAS1, MTMR7, FN1, F2RL1, AGXT2, SLC39A7, EFS, FAR1, ZNF574, CLEC3A, EVPL, TXNDC15, FLRT1, TRPM1, SLC25A36, SERPINA7, P4HB, SRPX, DERL2, GK3, MED6, JSRP1, ENPP5, CREB3L3, LRRC1, DPT, IL7, NPPA, AADAT, ANKRD13B, CA3, GBP4, C1QB, TNFRSF11B, CCNA1, FCGR2C, CCNE2, CDC42SE1, RNASE3, YBEY, RMDN2, FEM1C, SPIRE1, PRNP, MAP3K7CL, GDE1, FRRS1, BIK, TAGAP, CTSA, FAF1, MT1G, S100A6, POU1F1, TOB1, CSF3, NAP1L3, ACSL4, LUM, SLC6A6, ERGIC1, CXCL3, KRTCAP2, UROD, GADD45GIP1, XCL1, WTAP, RAB31, GOLGA6L2, DBP, INMT, TEX14, ATCAY, SMIM5, DHX32, GADD45G, TIMM10, PCBP2, OXCT1, HSD17B6, KRT18, DSG1, ACOX2, CXCL1, DTD1, CAPG, C8A, FAM3D, CLUH, SERPINA4, CDK2AP2, DENND10, PMP22, DLG4

Column: peerj-07-7975-s013.xlsx-Supplementary_Table_1-Ensembl_ID; peerj-07-7975-s013.xlsx-Supplementary_Table_1_Detailed-Ensembl
Caption: ranking of the genes. We refer to this final ranked list as T1000 (see **Table S1**)  Ranked list of T1000 genes with details of up-regulation and down-regulation  Click here for additional data file
Genes (997): MT2A, IFNGR1, TMEM119, VDAC1, HK2, CBX1, MED6, C1S, HSD17B6, ACADL, LSM2, ATP6V1E1, CYP1A2, SLC1A2, FABP1, NQO1, FADS2, GRB14, RND1, H2BC11, DERL2, PLA2G2F, PCBD1, SATB1, CYP2C18, HTR2C, PRKDC, SERPINB6, CFHR3, TXNDC15, MAB21L3, SLC16A10, MYH9, ESAM, PPP1R1C, CCNE2, PRKCSH, IL6, TMED6, MMP16, PEMT, TK1, SLC34A2, UBN2, SLC24A3, RNF122, CLDN7, LAPTM4B, CD69, ZNF519, ITGAX, MEDAG, COPZ1, SDR16C5, GK3, FAR1, CD44, SAMSN1, OMD, CPT2, PXDN, EPSTI1, TLK2, SQLE, INHBA, CITED2, CXCL1, COA8, FEM1C, TMEM70, DCAF4L2, CSGALNACT2, PLAAT3, TFB1M, STAC3, PRLR, TMEM59L, PF4V1, P2RY14, GPX4, CYP4F8, ANXA11, ACSM3, MTMR7, IGF2BP3, PLVAP, APOA4, TM4SF4, DNAJC3, C6, GLS, AKR7A3, SRGN, EDNRB, ELOF1, KNSTRN, MAT2B, SLC7A11, RARRES2, MTARC1, DCBLD2, UPB1, TNFAIP6, SKA3, DEDD2, PSMB10, RBL1, AKR1E2, GAL, IL1B, LTAP1, MYCBPAP, MKNK1, SLC23A1, MFAP5, MRPL52, CXCL10, SERTAD1, TTPA, CLDN3, CCDC71, GABRR2, RAB40A, TAGAP, KRT18, IFIT3, OXTR, C8A, CISH, CLEC12A, FIBIN, ITGB1, CROT, RAB12, SHISA7, CFAP418, UBE2C, SLC17A2, GLIPR1, BEX3, TPSD1, VDAC3, EFS, SMAD4, ETFA, PIK3CD, INMT, TAFA4, SERPINA4, CKAP2, MAGEA8, DTD1, CAVIN3, VEPH1, HSPB1, AGXT2, FILIP1L, IGF2R, FTCD, SEPTIN9, CA3, HSPA5, CRIPT, FAHD1, CFD, PIGR, PHF20, ITIH2, TXNDC9, LAS1L, CDO1, NAP1L3, PSG7, ATP6V1C1, LRRC1, XPNPEP2, FBN1, ARHGAP39, SFMBT2, DCLK1, HSP90B1, CCDC167, C19orf53, VNN1, INSIG1, HMOX1, CXCL3, HES5, AKR1B10, KCNE2, TEX14, GTF3A, CYP2J2, ASS1, LGALSL, CHIA, EVI2A, TMBIM4, DTX3L, RARRES1, ERGIC1, SLC2A3, ZNF574, IGSF11, EBP, MANF, FBP1, IL23A, SYT1, RAPGEF4, ZNF653, CDC20, HYOU1, SCFD2, CSF3, TMED9, IQCC, PDK4, AOC3, ADAMTSL4, LIMA1, ARMCX3, HSD3B7, MPC2, EIF4A3, SLC39A7, DPY30, CTSA, TAGLN, STOML2, OSER1, MAN1B1, C1orf210, HAO2, HAVCR1, TAF3, SORT1, DNAJB9, GAMT, NEU2, GCK, OR51E2, EMC3, ADAMTS5, FMNL1, PDS5B, CTHRC1, STX11, ZFPM2, ATCAY, PINLYP, PDPK1, BLVRB, DNASE2B, SLC60A1, ZFC3H1, RNASE4, PYHIN1, AGXT, GNG12, KDM5B, PPP3R1, BIK, GADD45B, JUP, CXCL16, AMIGO2, PARP6, HSF4, NUB1, RRAGD, MED14, MXI1, RARA, MTX1, DHFR, CDKAL1, SLC6A15, ATL3, KLHL24, PIK3CA, DYNC1I2, IFRD1, ITIH4, CCL13, SPIRE1, COX6C, CNN1, LMTK1, CCR1, PSIP1, HOXB3, ABLIM3, UBE2H, FABP4, DNM3, NXPE4, CFH, MAMDC2, ANXA1, HAUS5, LUM, PLG, CDKN2C, YBEY, GSTZ1, CNST, CRYBB3, MREG, UAP1L1, UROC1, EEF1D, ALDH5A1, ODF2L, RARB, GOLGA8A, MITD1, NUP43, TAP1, NRARP, USF1, CYP2D6, TNNI2, SLC52A3, MAT1A, MAFG, TNC, WNT5B, ANGPTL3, DLD, AADAC, NCAPH, THADA, PKHD1L1, SH3BGR, CD83, EGR3, MBOAT1, RAB1A, SLC19A2, FHL2, RAB31, ASPDH, DCXR, POR, ATF3, PEAR1, SLC10A2, S100A4, TSPYL2, MCM5, TNFRSF11B, CDHR5, MYBL1, MALSU1, IFI16, EXO1, EZH2, FCGRT, MLIP, AKIRIN2, C1QTNF4, ACOT4, GABARAP, SLC38A3, MYOG, ISG20, TCHH, ADH1A, TSPAN15, NCKAP1, ADAM10, CAPG, AURKA, FAH, PTPN13, FGFBP3, SMIM8, YIPF5, LMO7, MAP3K8, ACSL4, N4BP2L1, F10, SLC13A1, ZDHHC4, XCL1, ANKRD13B, COL3A1, DZIP1L, ANKLE2, RSAD2, SLC18A2, HBP1, EHHADH, LCP1, CCDC9, LINGO1, SAT1, IGF1, AVP, JSRP1, HHEX, PKLR, SKP1, TIMM10, CNRIP1, MGAT5B, SOST, SERPING1, BPHL, MSLN, IL5, MRPS27, DMRT1, ALDOB, CYBRD1, HSD17B2, TFPI2, XDH, CORO1C, POU1F1, CPA2, ENPP2, GFPT2, TDO2, SULT1A1, ZNF738, SMC4, SLC1A5, AADAT, CRELD2, ALDH2, CTTN, DBN1, MMP13, FLRT1, MCRIP2, NOX4, MAPK8IP2, PPIB, BSG, CSRP2, GJB1, PHYH, GADD45G, SRPX2, PEX11A, RGS2, PCK1, HTR1B, NAA25, ANP32D, SGK1, FOXO1, MARCKS, VGLL3, FGF21, IL1RN, GALNT7, AK4, PFDN2, HMGCS2, COL6A2, MT1M, RAB8B, AMACR, IL7, SLFN12, ORMDL2, EFNA1, ZNF445, IER3, CYP27A1, DSG1, PLA2G4A, SMLR1, TRIM29, IGFBP7, SPC24, S100A3, PSMB9, PSMD8, CYP4F2, CHAC1, CCL2, SACK1D, DCTN4, LRRN4CL, CYP3A4, C5AR1, RBP1, GAS1, MACIR, ZNF385A, CPT1A, RGS3, UNC5CL, SERPINA6, GRIP2, LBH, CLUH, SRSF6, DCUN1D4, CCZ1, KL, MTPN, SLC17A3, GOT1, C1QB, BRIX1, DBI, MAP3K12, NTPCR, ARHGEF19, CLK3, CA8, KIFC2, PNN, JMJD1C, SLC6A6, GULP1, SEC14L2, EZR, EDN1, FRRS1, CYP8B1, PARL, BECN1, WDR19, IRF7, SEPTIN7, ESCO2, PON3, AZGP1, TIGD5, LTK, HELB, BAAT, CH25H, ATXN10, BLZF1, MT1G, HGD, SLC46A3, HID1, BCL2A1, SOCS1, ST3GAL6, STAB1, CLPX, DHX32, ARFGEF1, MMP10, PRNP, BHMT, NIPSNAP3B, CCN2, IQGAP3, A1BG, SNPH, FBXO30, YIPF4, LMNB1, CXCL11, PRIM1, CFHR2, NPFF, FAM76B, KRT8, SGCB, CARHSP1, GNB4, RASSF3, CPNE2, HSPD1, GSTP1, HNRNPH1, ENPP4, CLDN5, AJUBA, CAP1, LGALS2, LRPAP1, ACOX2, GSTA1, ING1, LTB4R2, TSHZ3, HAO1, RAB2A, SDR42E1, SLC2A2, PPP1R15A, FGA, IFITM2, CXCL14, CP, ORMDL3, SKA1, IER5, PCSK9, TAT, PARP9, GGCT, IL36B, TOB1, UROD, IFIT2, GRSF1, GBP4, SERPINA7, ANKRD1, NDUFA3, ZNF23, DPT, PRKD1, COX7A2L, CDK2AP2, ARG2, CXCL9, HADHB, PMP22, HSD17B12, CALB1, PCP2, GALM, SMARCB1, MEA1, IL34, GPHA2, MYOD1, NOCT, GPX8, SERPIND1, SLC2A6, KIAA0513, ZRANB2, CIB2, CACUL1, LPAR6, LRAT, RDH5, DNAJB1, GLRX, CYP4F3, PLCE1, SLCO1B1, PTGS2, MT1F, NETO2, STC2, RSKR, CPS1, GDE1, BEX4, CCN3, ADGRF4, HDAC11, HERC6, KLKB1, TSLP, BTBD17, FMO3, KLHDC7A, FCGR2A, APOL1, GSTM2, SIRPB1, IL17RE, ATP6V1F, PLXNB2, CYP4A11, AFDN, POLG2, WTAP, HLA-DRA, CDC42SE1, RPL18, COL9A3, AJAP1, GEM, CLK1, FAM3D, NFIB, HSD17B3, CNP, DUSP5, ZNF862, RMDN2, PECR, STK17B, SH3GL2, DDIT3, EREG, FOXO4, LGALS9, DRAM2, NSF, MCM3, INPP5F, GPR15LG, WFDC2, RNF125, SULT1B1, ARNT2, EVPL, WWC2, NR4A2, RERG, RBBP8NL, EPCAM, MIX23, S100A6, CREB3L3, FLNA, PI16, TRIM37, IL33, VIL1, IFITM3, HNRNPA1, NPPA, S100A11, IL13RA2, CENPU, DNTTIP1, BRSK1, DBP, COQ8A, LIPC, TRPM1, GLI1, KCNJ3, C8orf82, STYXL1, RTN3, CRISP2, PSG1, ARMCX1, MEX3C, ELOVL6, ZFAND2A, GAS2L3, GTPBP10, RTP4, PRKAA2, CELF3, CHKA, C18orf54, OXCT1, PDE1B, TTC9, HDDC3, XRCC1, IFI44L, GABARAPL1, SRPX, MRPS5, SUPT4H1, NT5E, ACP1, PTGR1, SELENBP1, COMMD10, PCBP2, DHTKD1, FAM168A, CENPW, OCLN, LMCD1, NUPR1, HNRNPA2B1, INTS7, CCNA1, MPPED2, GJA1, BEX2, C5, SSC4D, OTX2, PNPLA1, TUT1, CCNB2, PPP1R3A, LNX2, AP1S2, CYP3A7-CYP3A51P, WDFY2, NPAS2, MKRN1, SH3BP1, SNX24, TRMT44, PSG5, NAPSA, GDF15, VLDLR, ISG15, C8orf88, NID2, BCL11A, GADD45GIP1, RBM20, AKAP12, TSKU, INSIG2, CNTN4, MAP1B, BPIFB6, ADM, MBNL3, F2RL1, GLTP, NUDT2, CYP2F1, GUCA1A, CASP9, EIF3C, ID1, DHX29, NOC2L, SLC22A15, PLA1A, RORB, ZNF506, TPM1, MSMO1, MYL12A, DRD4, ST6GAL1, KHK, TEF, RECK, MTHFD2, C3, COXFA4L3, ADHFE1, PIKFYVE, IRGM, CLEC3A, LAMP2, E2F7, DDX17, ETS1, GOLGA6L2, SMIM5, F5, IL33R, COXFA4, SULT1C2, ZC2HC1B, RBM39, RNASE3, OAT, OTUD1, PIWIL2, PTPRC, ZBTB1, RNH1, CDV3, FN1, DSG2, HK1, RASGRP4, PLTP, EIF3G, BMAL1, RIPK3, RBP4, KANSL1, WIPI1, LPIN1, RBM15, ALDOC, TRADD, F9, ATG16L1, BBS2, AGRN, PDLIM4, VARS1, MVP, GK, C4orf33, P4HB, TMEM140, PDE8B, UTP18, RASGRP3, CDK17, PCNA, DYNC1LI1, GSTK1, HAL, CXCL6, MAB21L2, MT1E, LPA, TNN, SLC28A2, KDM6A, CA5A, FAP, PDIA4, TNFRSF1B, SERPINE1, TMCC1, FMO1, CPB2, MYL7, ZDHHC2, GLYCTK, APLP1, ARHGAP22, OTC, RAVER2, RCL1, MACROD1, CLTC, TFG, CAMK4, GPD1, SLC25A36, CPE, TYMS, DLG4, LGMN, FAF1, STEAP4, CDH13, GHR, AMPD3, SLC25A13, KBTBD2, KIF18B, CLDN4, MAP2, TYK2, INHBE, SGO1, SHC4, PLA2R1, ALG5, ODAD4, SLC25A20, TTLL7, OSGIN2, ROBO1, IGFALS, WNT11, PWWP2B, SLC25A1, CHI3L1, CCDC34, LIF, DENND10, NKTR, MAP3K7CL, ACSM1, F3, PMM1, CFL1, EDNRA, DHRS3, FABP7, COL4A1, FCGR2B, ENPP5, DUSP15, LRRC71, KRTCAP2, MARCHF1, EMD, GPR88, PSG3, CLPTM1L, FOXO3, IL20RB, MEST, ID4, EXOSC3, EPHX1, DMGDH, STMN1, PCF11, SLC27A5, RELN, PPP4R2, FST, CYP3A43, SNAPC2, FOS, MMRN1, RPRM, BDH1, MZT2B
